Paper: PMC8179151
Gene lists read by software from the paper's tables and supplementary files (Rummagene). Names were converted to human gene symbols, whatever the organism studied; row order is not kept.

Column: pnas.2104504118.sd10.xlsx-Table_S10-Dataset_S10_List_of_antibodies_used_in_FACS_analysis
Genes (13): BCL6, CD4, CD5, CD86, CD8A, CD93, CR2, CXCR4, FAS, FCER2, PTPRC, SDC1, SPN

Column: pnas.2104504118.sd08.xlsx-Table_S8-Dataset_S8_Genomic_regions_custom_captured_for_subsequent_sequencing_and_HLA-I_analysis
Genes (251): ABCF1, ABHD16A, ABT1, AGER, AGPAT1, AIF1, APOM, ATAT1, ATF6B, ATP6V1G2, B3GALT4, BAG6, BRD2, BTN1A1, BTN2A1, BTN2A2, BTN3A1, BTN3A2, BTN3A3, BTNL2, C2, C4A, C4B, C4B_2, C6orf136, C6orf15, C6orf47, CCHCR1, CDSN, CFB, CLIC1, COL11A2, CSNK2B, CUTA, CYP21A2, DAXX, DDAH2, DDR1, DDX39B, DHX16, DXO, EGFL8, EHMT2, FKBPL, FLOT1, GABBR1, GNL1, GPANK1, GPSM3, GPX5, GPX6, GTF2H4, H1-1, H1-2, H1-3, H1-4, H1-5, H1-6, H2AC1, H2AC11, H2AC12, H2AC13, H2AC14, H2AC15, H2AC16, H2AC17, H2AC4, H2AC6, H2AC7, H2AC8, H2BC1, H2BC11, H2BC12, H2BC13, H2BC14, H2BC15, H2BC17, H2BC3, H2BC5, H2BC9, H3C1, H3C10, H3C11, H3C12, H3C2, H3C3, H3C4, H3C6, H3C7, H3C8, H4C1, H4C11, H4C12, H4C13, H4C2, H4C3, H4C4, H4C5, H4C6, H4C7, H4C8, H4C9, HFE, HLA-A, HLA-B, HLA-C, HLA-DMA, HLA-DMB, HLA-DOA, HLA-DOB, HLA-DPA1, HLA-DPB1, HLA-DQA1, HLA-DQA2, HLA-DQB1, HLA-DQB2, HLA-DRA, HLA-DRB1, HLA-DRB5, HLA-E, HLA-F, HLA-G, HMGN4, HSD17B8, HSPA1A, HSPA1B, HSPA1L, IER3, KIFC1, LSM2, LST1, LTA, LTB, LY6G5B, LY6G5C, LY6G6C, LY6G6D, LY6G6F, MAS1L, MCCD1, MDC1, MICA, MICB, MOG, MPIG6B, MRPS18B, MSH5, MUC21, MUC22, MUCL3, NCR3, NELFE, NEU1, NFKBIL1, NKAPL, NOTCH4, NRM, OR10C1, OR11A1, OR12D2, OR12D3, OR14J1, OR2B2, OR2B3, OR2B6, OR2H1, OR2H2, OR2J2, OR2J3, OR2W1, OR5V1, PBX2, PFDN6, PGBD1, PHF1, POLR1H, POM121L2, POU5F1, PPP1R10, PPP1R11, PPP1R18, PPT2, PRR3, PRRC2A, PRRT1, PRSS16, PSMB8, PSMB9, PSORS1C1, PSORS1C2, RGL2, RING1, RNF39, RNF5, RPP21, RPS18, RXRB, SAPCD1, SCAND3, SCGN, SFTA2, SKIC2, SLC17A1, SLC17A2, SLC17A3, SLC17A4, SLC39A7, SLC44A4, SYNGAP1, TAP1, TAP2, TAPBP, TCF19, TNF, TNXB, TRIM10, TRIM15, TRIM26, TRIM27, TRIM31, TRIM38, TRIM39, TRIM39-RPP21, TRIM40, TSBP1, TUBB, UBD, VARS1, VARS2, VPS52, VWA7, WDR46, WHR1, ZBTB12, ZBTB22, ZBTB9, ZFP57, ZKSCAN3, ZKSCAN4, ZKSCAN8, ZNF165, ZNF184, ZNF311, ZNF322, ZNF391, ZSCAN12, ZSCAN16, ZSCAN23, ZSCAN26, ZSCAN31, ZSCAN9

Column: pnas.2104504118.sd03.xlsx-Table_S3-Unnamed_8
Genes (5): B2M, CD58, HLA-A, HLA-B, NLRC5

Column: pnas.2104504118.sd06.xlsx-Table_S6-Unnamed_1
Genes (296): AADAT, AARD, ABCA1, ACE, ACOX3, ACVR1, ADAMTS5, ADAMTS9, ADARB2, ADRA1D, ADRA2C, ALDH1B1, ALG13, ALX1, ALX3, ANKS1B, ANKS6, AP5B1, AQP3, ARNT2, ARVCF, ASCC3, ATP2A1, ATP2B2, ATP2B3, ATP8A2, ATP8B1, B4GALT5, BACH2, BCL2, BCL9L, BEX1, BPTF, BRIP1, BTBD16, BTG1, C1orf167, CACHD1, CACNA2D1, CACNG3, CAD, CAMK2D, CASZ1, CCDC178, CCDC33, CCDC80, CCHCR1, CCNK, CDH20, CDS1, CDX1, CELSR1, CEP112, CHST7, CNOT3, COL6A6, CREBBP, CRYBG3, CSTF2, CYP4V2, CYP8B1, DCDC1, DCSTAMP, DLG5, DMD, DNAH10, DOCK4, DPY19L2, DPYD, DRD1, DUOX2, DUSP2, DYNC1H1, EDEM1, EGF, EGFR, EHD1, EIF4ENIF1, EIF5B, EMC7, ENPEP, EVC2, FAAH2, FARP1, FASLG, FAT4, FKBP14, FMN2, FOXC1, FOXE1, FREM3, FZD6, GABRA5, GALNTL6, GGT7, GINS2, GMCL1, GPC6, GPR37, GRAMD4, GRK7, GTF3C2, GUCY1A2, GXYLT1, H1-2, H2BC21, H3C11, H3C13, H4C12, H4C16, HCAR2, HCFC2, HDAC6, HERC2, HLA-C, HLA-DQA2, HLA-DRB5, HYAL4, ID3, IGLL5, IKBKE, INTS5, IPO8, IQGAP2, ITGB6, ITPKB, JUP, KCNG2, KCNH7, KCNK2, KCNT1, KIF3A, KIF6, KLHL14, KLHL22, KLHL27, KLHL38, KLHL4, KRT13, LCA5, LDOC1, LRP1, LRP1B, LRP2, LRRC8C, MAG, MCMDC2, MCTP1, MEFV, MEGF11, METAP2, METTL17, MFSD8, MIER2, MMP16, MOB2, MPEG1, MRPS15, MSR1, MTCH2, MUC12, MYO15A, MYO18B, NAA30, NBPF1, NCAN, NCOR1, NHEJ1, NMT1, NPAS3, NUP85, NXPE3, OLIG1, OR1L4, OR2T5, OR5B2, PABIR3, PABPC1, PABPC3, PADI1, PARP14, PAX1, PCDHB10, PCDHB15, PDE4D, PDGFRL, PIH1D2, PIK3CD, PIP4K2B, PKNOX2, PKP1, PLAC1, PLBD2, PLEKHA5, PMS1, PODN, PPP4R4, PRDM2, PROKR2, PROS1, PRPF38B, PSD3, PTGS2, PTK2B, PTPN21, PTPRO, PTPRT, PUS7L, QRICH2, RAB41, RAPGEF6, RBCK1, RET, RIOK2, RLF, RNASE1, RPGRIP1, RRP7A, RUNX3, RYR2, RYR3, SACK1B, SACS, SCAND3, SCN8A, SERPINA1, SETDB1, SGK1, SIPA1L2, SKA3, SLC25A42, SLC26A4, SLC35G5, SLC4A1, SLC7A8, SLK, SMUG1, SOCS3, SORBS2, SOX5, SPDYE6, SPPL3, SPTB, SRGAP1, SRL, STAB2, SV2A, SYNCRIP, TADA2B, TAS2R5, TEK, TERT, TFR2, THBD, TLR4, TMCO2, TMEM121, TMEM130, TMEM131, TMTC2, TP53, TPTE, TRAF3, TRAM1L1, TRIM24, TRPC3, TTC39C, TTLL1, TYRP1, UBN2, UCP2, UGGT2, UGT2B15, UGT8, UNC5C, UNC79, USP5, VASH1, VAV1, VGLL3, WDR90, WNT5A, WSCD1, WWC3, ZC3H12B, ZC3H7A, ZFP64, ZIC1, ZMYM6, ZNF136, ZNF296, ZNF354C, ZNF420, ZNF444, ZNF506, ZNF532
